Gene lists read by software from the paper's tables and supplementary files (Rummagene). Names were converted to human gene symbols, whatever the organism studied; row order is not kept.

Genes (258): CTNNB1, PIK3R5, BMP2, TSPO, PPT1, DFFA, IFNB1, DNASE1L3, PIK3CG, AREL1, FAP, PRF1, ETF1, XKR9, TAOK1, AKT1, CCAR2, FZD3, BTG2, H1-0, RFPL1, SHARPIN, APAF1, BCL2L2, BCL2L1, XKR6, IL1R1, TAP1, CSRNP2, CHUK, TP53BP2, CASP14, PPP3CA, MCL1, RHOB, CREBBP, BRCA1, API5, RNF34, NFKB1, RETSAT, SOD2, IRAK3, MGMT, ROCK1, ADD1, HMGB2, EBP, IKBKG, PTGIS, MOAP1, ISG20, NAIF1, TNFRSF10D, PRKX, BMF, DFFB, CAAP1, GNA15, SOD1, PSEN1, PAWR, PLSCR1, CD2, PLCB2, CSRNP1, FDXR, RHOT2, ELAPOR1, SLC20A1, IL1RAP, AKT3, CAPN2, XKR8, GADD45A, DLC1, SIVA1, PMAIP1, CCNA1, CLU, ERBB3, GSR, CDK5RAP3, CD14, PERP, DDIAS, DAP3, BIK, ZC3H12A, FADD, PDCD4, TNFSF10, PIK3R3, BCL2, DPYD, CIDEC, IKBKB, TOP2A, GCG, PRKACG, CTH, ENO2, CIDEA, PAK1, ENDOG, CASP7, SMAD7, MAP3K14, IRAK1, HGF, PPP3CB, TGFBR3, PIK3R2, BOK, PRKAR1B, CSRNP3, BCL2L11, XIAP, BCL10, ENDOD1, IER3, CDC25B, PPP3CC, F2R, AATF, CYLD, SPTAN1, PPP3R2, AKT2, COLEC11, PRKAR1A, CAPN1, DNAJC3, TRPC5, GPX1, CCAR1, NTRK1, FOXL2, AVPR1A, ELAPOR2, EMP1, ACVR1C, DNASE2B, SPATA3, CD69, BIRC2, PIK3CB, EREG, NEFH, EXOG, TP53AIP1, HTRA2, CAPN10, BTG3, XKR7, PDCD10, CFLAR, TIMP3, FEZ1, STK24, MADD, PRKACB, CECR2, CCND1, PRKAR2B, IL3, PAK2, PRKAR2A, CIDEB, CASP2, GADD45B, PIK3R1, RFFL, SATB1, IL3RA, LGALS3, IFITM3, CASP10, GSTM1, SIRT2, BAD, CHP2, TIMP2, IFNGR1, XKR5, BLCAP, PLPPR4, TRIAP1, RARA, XKR4, ERBB2, DNM1L, LUM, PLAT, DEDD2, SC5D, DCN, BCL2L10, PPP1R13B, MYD88, PPP2R5B, BCAP31, RNASEL, CCND2, GUCY2D, F2, CDK2, DNASE2, PSEN2, HRK, LMNA, GPER1, BFAR, ANXA1, PIK3CD, WEE1, TIMP1, IRAK4, PTK2, PEA15, BGN, PPP3R1, ERN2, GPX3, CSF2RB, RPS3, DNAJA1, BIRC3, NEDD9, BCL2L14, KRT18, DICER1, STPG1, CDKN1B, AEN, BIRC5, EGR3, ACIN1, GSN, BNIP3L, AIFM3, ANKH, IGF2R, DAP, NGF, BNIP1, LEF1, CD38, MMP2, NFKBIA, IRAK2, IGFBP6, CHP1, BIRC7, DIABLO, PDGFRB, TGFB2, BBC3
Column: DataSheet_1.csv--apoptosis
Caption: = 65 unique genes, and pyroptosis-related gene set (n = 52 unique genes) ( **Supplementary Table S1**)  List of gene sets  Click here for additional data file

Genes (213): KEAP1, WIPI2, CYBB, CBS, SRC, DPP4, IDH1, HNF4A, TUBE1, PGD, FANCD2, PRKAA2, FH, AKR1C3, NOX5, PEBP1, CA9, CHMP5, ALOX5, ANGPTL7, DUOX2, ALOX15, SOCS1, IREB2, HSD17B11, EIF2AK4, SELENOS, MUC1, PLIN2, NGB, TSC22D3, EIF2S1, ENPP2, FTL, GPX2, HRAS, CARS1, GABARAPL1, TGFBR1, NOX4, ATG3, CAPG, GCLC, MAPK3, CDKN2A, HIC1, WIPI1, PML, MT1G, PRKAA1, DUSP1, VEGFA, ZFP69B, MIOX, ATG16L1, PSAT1, EGLN2, MTOR, EMC2, GDF15, HIF1A, FBXW7, ACSL3, ATG7, ATP6V1G2, HELLS, AKR1C1, SLC2A12, DUOX1, GABPB1, SESN2, SIRT1, RB1, AGPAT3, EPAS1, PHKG2, HBA1, SLC7A11, ALB, PANX1, FTH1, ALOX12, SLC38A1, BNIP3, SLC2A3, GLS2, SLC2A8, MYB, SCP2, ATG4D, HERPUD1, TNFAIP3, CDO1, STEAP3, ATP5MC3, CISD2, ASNS, CS, MTDH, LPCAT3, AKR1C2, NOX3, CEBPG, ALOX12B, ZNF419, FLT3, MAP1LC3A, VLDLR, BACH1, G6PD, STMN1, BMAL1, TRIB3, PROM2, BAP1, MAP3K5, SLC1A4, ACVR1B, PRDX6, AURKA, ARRDC3, NNMT, YWHAE, SLC3A2, GPT2, ALOX15B, TF, ISCU, ACSL4, SETD1B, SLC7A5, MAPK14, DNAJB6, NOX1, KRAS, NCOA4, TMBIM4, NQO1, FTMT, ZFP36, NFE2L2, BRD4, ATG5, SLC40A1, LAMP2, LPIN1, FADS2, SLC1A5, SLC2A14, ACSF2, EGFR, OTUB1, JDP2, YY1AP1, RPL8, RGS4, PCK2, ULK2, CXCL2, TFAP2C, CISD1, TXNRD1, XBP1, NF2, PLIN4, HILPDA, BECN1, TFR2, ULK1, ATG13, ZEB1, ABCC1, IL33, TFRC, IFNG, SNX4, ALOXE3, NCF2, SRXN1, PTGS2, PRDX1, MT3, SLC2A6, GABARAPL2, SP1, HSF1, RRM2, DDIT4, LONP1, LURAP1L, HAVCR1, HSPA5, SCD, CHAC1, NRAS, GOT1, MAFG, ANO6, ACO1, OXSR1, ATF4, MAPK1, STAT3, MAPK9, ELAVL1, NFS1, DRD5, NOS2, DRD4, HAMP, UBC, KLHL24, SLC2A1
Column: DataSheet_1.csv--ferroptosis
Caption: = 65 unique genes, and pyroptosis-related gene set (n = 52 unique genes) ( **Supplementary Table S1**)  List of gene sets  Click here for additional data file

Genes (65): TLR7, NOS1, TAB3, TLR8, APP, MAPK8, FASLG, TNFRSF10B, TRAF5, PLA2G15, TLR9, CASP8, SPN, ZBP1, MSN, PLA2G12A, PLA2G5, PLA2G2F, TLR3, PARP1, TLR5, FAS, TLR4, TNFRSF10C, MYH9, MAP3K4, PLA2G6, TRAF2, AIFM1, TNFRSF1B, PLA2G2E, PRKN, TNFRSF13C, PLA2G4C, PLA2G2D, TRADD, TLR2, TLR10, PLA2G4F, TNFRSF10A, TLR6, PLA2G4E, TNFRSF25, PLA2G2A, TNFRSF21, PLA2G4D, TNFRSF19, PLA2G7, TNFRSF11B, PLA2G3, MLKL, PLA2G12B, TNFRSF12A, TNFRSF14, PLA2G4A, TNFRSF1A, RIPK1, ICAM2, PIP5K1B, TNFRSF18, RIPK3, TLR1, MAP3K6, TAB2, TNFRSF4
Column: DataSheet_1.csv--necroptosis
Caption: = 65 unique genes, and pyroptosis-related gene set (n = 52 unique genes) ( **Supplementary Table S1**)  List of gene sets  Click here for additional data file

Genes (56): BAK1, PJVK, CYCS, CASP6, DHX9, HMGB1, NOD2, PLCG1, NOD1, IRF2, PYCARD, BAX, GSDMB, IL1B, TREM2, GSDMC, NLRP2, TNF, CHMP2B, IRF1, CHMP4C, PRKACA, CHMP4B, CHMP7, SCAF11, GZMA, GZMB, CASP1, NLRP9, CASP5, CASP3, CHMP3, APIP, NAIP, NLRC4, NLRP3, GSDMA, GSDMD, CASP4, IL1A, CHMP6, NLRP6, GPX4, CHMP2A, IL18, CASP9, ELANE, CHMP4A, TP53, NLRP7, TIRAP, IL6, AIM2, TP63, NLRP1, GSDME
Column: DataSheet_1.csv--pyroptosis
Caption: = 65 unique genes, and pyroptosis-related gene set (n = 52 unique genes) ( **Supplementary Table S1**)  List of gene sets  Click here for additional data file

Genes (469): CYP4F22, LCE3E, CHRNA6, MAGEA3, CALML5, CPB2, TMEM40, RSPO3, PI3, DSC3, CORO1A, SHISAL2A, PPARGC1A, HS3ST5, PCSK1, SLC24A4, PNMA8A, S100A14, MAGEA12, GABRA3, MAGEA4, PRKCQ, ESM1, SLC7A5, CHRM1, CHST9, CERS3, FCRL2, LHB, PCDHGA12, ANGPT1, PROM2, CBLC, SACK1A, SERPINB5, PCDHA11, MEGF10, CAMK2N2, BIRC7, STAT4, COL25A1, PPFIA4, CHAC1, ABI3BP, ALX1, ELSPBP1, SYCP2L, KRT16, SLAMF1, DSC1, CLU, PAX5, MAGEA2, CCDC181, TUB, ANKRD45, COL2A1, ARSI, MAP9, DDR2, PAX3, SCARB1, BAIAP2L2, COL11A1, VGF, SLPI, CARMIL2, MAGEA10, RCOR2, AKR1B10, GAGE2D, FAM184B, KRT6B, CSMD3, SPRR2A, RASGRP2, IVL, LDB3, KRT75, CST7, RAB37, ANXA8, DNAH2, CD6, SOHLH2, FAM167B, SPRR1A, S100A7, DAZ1, MARK1, PITX2, SPRR2G, COL17A1, H4C11, KRT6A, OLIG1, AGPAT2, CCL19, MAD1L1, MLIP, PCED1B, CD79A, TGM1, CSMD1, PCDHB8, GAGE1, B4GALNT4, PCDH7, DPP7, KLK9, LGALS2, LCE3D, LY6G6C, KRT6C, MFSD12, GAGE12J, CAP2, P2RX1, MPPED2, CASP14, SYDE2, SDR16C5, DSG1, SLURP1, LY6D, NLGN4Y, MAPK8IP2, S100A7A, BLK, CHCHD10, NCAM1, GAS2, MAB21L4, GABRG2, NCR3, NIBAN3, WFDC5, KREMEN2, PCDHB5, TNFRSF13B, MAGEA6, ABCD1, ADRA2C, AVPI1, HSD17B14, SPRR2D, MMP16, SGCD, ZNF853, IL18RAP, EXOC3L4, CCDC78, C11orf21, MAPK4, PNOC, BANK1, BEND4, ABCA8, KIF1A, LCE2B, CECR2, FGFBP1, TTPA, MLANA, SELL, GAGE4, C1QL4, KCNIP3, CR2, CDSN, BCHE, FAM135B, SLC19A2, GJA3, PDZK1IP1, ALOX12B, NECTIN3, DSP, ITGB8, PARP15, CNTN6, ZNF114, PTN, KLK11, MMP12, MRPL41, FCRL6, SLC6A17, COL11A2, PKLR, SOX6, EGFL8, CTNNA2, KIAA1549, OGDHL, HAPLN4, SERINC5, HES6, RBP5, KCNJ13, HES4, CD40LG, ITGB3, ADH1B, ANXA8L1, WFDC1, KRT78, IL33, CNR2, HOXA13, CXCR5, TIFAB, GPR15LG, POPDC1, BEGAIN, KCNK2, GZMB, SPINK5, MICU3, HOXA11, DPP10, MCOLN3, MACF1, HOXA6, PLA2G4F, FAM25A, CFAP61, LINGO2, ELFN2, COL10A1, CCR7, CD52, MGMT, MAST1, OR7A5, ABCA12, TBC1D10C, MIF, CLEC17A, KRT5, TMEM151A, ZNF80, IGFL1, PLCB1, EFNB3, PLAC8, CD19, CAMKV, CBLN4, EPHA5, FCRL1, LRRN4CL, A2ML1, CLCA2, DCANP1, SACK1C, HMGA2, CD79B, NICOL1, PSAPL1, TEX15, MLPH, KRT14, KRT15, BTLA, IL36RN, VANGL2, ZBTB32, SLC9A3, RGS17, SBSN, RENBP, MAP7D2, GJB6, CLDN14, DTHD1, GLRB, ZFHX4, HOXD13, CCL21, NKX2-4, SERPINB13, KCNAB2, ITPKB, IL13RA2, DPY19L2, WFDC12, SLC5A3, SEMA3E, MEX3A, CDH2, SLC1A4, TMEM160, CLEC9A, SPRR2E, FLG2, FDCSP, KRT2, PRRT4, SLC45A2, TTC24, NBEA, MGAT5B, CLCN7, HSH2D, LMO3, KLK5, LY9, SYT5, CACNA1H, LTA, ZDHHC20, CACNA2D1, OC90, LGALS7B, CITED1, OCA2, PCDHB2, SERPINB3, PLA2G4D, TET1, GALNTL6, TSPAN10, PHYHIPL, C19orf33, PTPN6, PABPC5, RTL1, TPPP, FCER2, SNTA1, NRK, BAAT, CLEC10A, UHMK1, CP, KPRP, BRSK2, GAGE2B, KRT17, S100A8, PCDHB16, KRT1, LGALS1, DLGAP1, SLC27A3, KRTDAP, TRIM29, IBSP, STAP1, PTRH1, INPP4B, SUSD3, ACAP1, FLT3, CDKL5, IL1RAP, ZIC1, EDIL3, VAT1L, RGL4, NBEAL1, SLC25A21, CRCT1, SHISA3, VPREB3, C7, PRR5, PRTG, TCL1A, CWH43, NCR3LG1, EVPL, SCML2, SFN, SPOCK2, CYGB, TBX3, PNCK, KLK7, TIMD4, LHFPL3, P2RY8, MS4A1, CTAG1B, NMRK2, DDN, SOX5, HS3ST2, RAB25, GAP43, PTPRU, LILRA4, KCND2, RTN4R, RPE65, GDNF, ABCC2, ZC3H12D, TTYH1, TREML2, JSRP1, GNAO1, NUGGC, LTB, EPHX1, XCL2, CHRNB2, ZAP70, MAL, PTPRD, EFHD1, PCDHGA1, GRIK2, SOX11, OLFM1, GP1BA, PKP1, KLK8, PDE1C, SERPINB4, POF1B, MARCO, PKP3, DGKI, ZNF750, HBA1, CCR6, TRPM8, FN3K, SLC38A8, LCE1C, XCL1, GAGE12D, LGALS7, HS6ST2, KLHDC8A, TNNI3, HOXB13, SPIB, XAGE1B, SLC16A6, PAEP, LRRC39, CALML3, DDX3Y, TMPRSS9, PCDHA5, TTLL7, WDR72, CFAP20DC, GPR18, SLC6A15, PCDHA7, ZFY, ASB11, AKAP12, CCDC169, DSG3, KLK4, GULP1, PIEZO2, CTAG2, SPRR1B, TNFSF11, FCAMR, ANKRD9, SNCB, DCT
Column: DataSheet_3.csv--probe
Caption: for each subtype in the discovery and validation cohorts were higher than 0.7 ( **Supplementary Table S3**)  The in-group proportion statistic in the cutaneous melanoma of The Cancer Genome Atlas data and meta-Gene Expression Omnibus cohorts  Click here for additional data file

Genes (19): DNAH7, BRAF, TTN, RP1, CSMD1, HYDIN, LRP1B, PCLO, MGAM, FLG, MUC16, XIRP2, USH2A, DNAH5, APOB, FAT4, DSCAM, PKHD1L1, ANK3
Column: fimmu-13-998454.nxml--Gene_mutated; fimmu-13-998454.pdf-4-Gene_mutated
Caption: significantly more mutated in CS2 than in other subtypes (40.5%; adj-P = 0.039) ( **Table 1**)  Independent test between subtype and mutationFAT4XIRP2MUC16HYDINPKHD1L1APOBUSH2ABRAFDNAH7DNAH5RP1ANK3DSCAMPCLOFLGCSMD1LRP1BTTNMGAM

Genes (366): NGB, PRF1, PRKAR1B, MIOX, MCL1, HNF4A, TLR8, CAPN10, CDK2, VEGFA, PEA15, HRAS, PROM2, FTMT, AIFM1, ULK1, AKR1C2, GPX2, TNFRSF4, BOK, FAS, CISD1, STK24, SPN, PLA2G3, IFITM3, XKR5, DCN, CASP5, RETSAT, PERP, NOX4, CASP9, MAPK9, CCAR1, GSDMD, CDK5RAP3, PARP1, GZMA, TSPO, ZFP36, ATG16L1, FZD3, FTL, IRAK3, DIABLO, CAPN2, TNFRSF13C, NOS1, FTH1, ALOX12B, TRADD, ATG4D, WEE1, ATG5, DNASE2B, TP63, TNFRSF21, RNF34, SCP2, GCLC, ENDOD1, BAK1, CYLD, TNFRSF10C, ANO6, PLA2G4A, BACH1, HILPDA, GSR, PIK3CD, CYCS, CIDEC, TGFBR1, STEAP3, TNFRSF19, HSD17B11, CSRNP3, MYB, LGALS3, ALOXE3, ERBB3, BIRC3, TNFRSF14, PIK3R3, PRKN, CIDEB, GSDMC, TLR7, GPX3, ARRDC3, BMF, PLIN2, NFKBIA, TNFRSF12A, ELANE, HIF1A, MSN, PTGS2, EGFR, NOX1, PRKAA2, TLR10, SPATA3, IREB2, FASLG, PLA2G2A, IDH1, ETF1, FADD, PAWR, PAK1, IKBKG, SOD1, MT3, BCL2L1, EGLN2, PSEN2, BIRC5, FBXW7, SLC7A11, BMAL1, ALOX12, GCG, HRK, CHP2, ERN2, RRM2, ATP6V1G2, CISD2, CIDEA, CCNA1, PMAIP1, TAP1, IGFBP6, NOX3, RIPK1, CEBPG, BIK, MYD88, CDKN2A, MMP2, GSDMB, ZBP1, BCL2L14, SESN2, PLA2G2F, HSPA5, TNFSF10, MAP3K6, CD2, SLC40A1, GPX1, TNFRSF18, TLR1, PLA2G6, RHOB, CASP6, SC5D, PPP3CC, APP, IRF1, NOD1, PTK2, BMP2, CLU, ZFP69B, PLCB2, TAB3, HELLS, ULK2, NQO1, TREM2, ACSF2, AKT1, MTOR, NFE2L2, TOP2A, DAP, DRD5, DNASE1L3, PLA2G4D, IL18, TP53AIP1, CASP14, PDCD10, LMNA, PAK2, PRKX, BGN, ALOX5, PIP5K1B, EMP1, GPER1, SLC2A6, PLA2G7, NAIP, AIM2, PCK2, DNASE2, GPT2, PRKACB, NLRP9, TGFBR3, AKR1C1, DNAJA1, CFLAR, TXNRD1, NOX5, TSC22D3, STMN1, GSN, BIRC7, GPX4, AURKA, DDIAS, ACIN1, BTG2, PIK3R1, CECR2, NLRP7, MAP3K14, GSDMA, PIK3R2, IRAK4, VLDLR, TF, SCD, MUC1, NLRC4, TLR3, PYCARD, CBS, CXCL2, CSRNP1, CYBB, SPTAN1, PLA2G12B, SHARPIN, EIF2AK4, IL33, MAP1LC3A, PLA2G2E, XKR6, CASP1, PLAT, IL1A, BLCAP, ENO2, EGR3, GABARAPL1, IRAK1, PLIN4, IFNG, BCL2L10, NLRP1, YWHAE, NEFH, PLA2G2D, DICER1, TLR9, BAX, TNFRSF11B, RARA, PPP1R13B, ZC3H12A, DFFA, MAPK14, IL1B, TGFB2, AVPR1A, PPP3R2, LUM, BFAR, BCL2L2, CASP3, ANGPTL7, PRKAR2B, MOAP1, CHAC1, IFNB1, F2, DLC1, TNFRSF25, MADD, CTH, PSAT1, XKR7, MTDH, ISG20, TFR2, DUSP1, SIRT2, GNA15, DNAJB6, XKR9, HBA1, NOS2, SATB1, ALOX15B, DNAJC3, BCL2, DUOX2, NTRK1, XIAP, PLCG1, HAMP, RIPK3, IL1R1, FDXR, DUOX1, EREG, NOD2, SLC2A1, ANXA1, HGF, NLRP2, CD14, PPT1, CHMP4A, PLA2G4E, TFAP2C, CD38, SRXN1, PDCD4, CREBBP, F2R, TIMP1, PIK3CG, TUBE1, BAP1, RB1, ALOX15, SNX4, NCF2, GSTM1, RFPL1, LEF1, XBP1, PRKACA, PLSCR1, GADD45B, AIFM3, MAP3K4, ACSL4, APIP, GLS2, FAP, AEN, RHOT2, TNFAIP3, ACVR1B, CHMP4C, GDF15, CDO1, BCL2L11, COLEC11, PLA2G4F, KRT18, GZMB, NLRP3, FLT3, PGD, IKBKB, ERBB2, RGS4
Column: DataSheet_5.csv--Unnamed_0
Caption: Click here for additional data file

Paper: PMC9747944
